Paper: PMC4617051
Gene lists read by software from the paper's tables and supplementary files (Rummagene). Names were converted to human gene symbols, whatever the organism studied; row order is not kept.

Column: fphys-06-00292.nxml--Gene
Caption: synthesis kit, quantitative real time PCR (qPCR) was performed using gene specific primers. Table **1**  qPCR primer sequencesFGF2GDF10PHEXOCNVEGFAGAPDHB2MDMP1
Genes (8): PHEX DMP1 VEGFA B2M GAPDH FGF2 BGLAP GDF10
